Gene lists read by software from the paper's tables and supplementary files (Rummagene). Names were converted to human gene symbols, whatever the organism studied; row order is not kept.

Genes (6): HLX HSF4 MXD3 PDK4 SCX SLC40A1
Column: 40164_2025_657_MOESM3_ESM.docx-3-Primers_for_qRT-PCR

Genes (5): GRIN1 MXD3 PDHA1 PDK4 SLC40A1
Column: 40164_2025_657_MOESM3_ESM.docx-4-Primary_antibodies_for_western_blot

Paper: PMC12023509
